Paper: PMC3348545 (part 2 of 8)
Source: Rummagene, which extracts columns of genes from supplementary tables. Genes are given as human symbols even where the study used another organism, and not in the table's order.

Column: NIHMS263168-supplement-3.pdf-57-CRABP2
Caption: genes in WM262 cells, whereas there is minimal binding in WM451Lu cells (Fig. 3c, **Supplementary Tables 1**)
Genes (45): ACKR1, AIM2, ARHGEF11, CADM3, CD1A, CD1B, CD1C, CD1D, CD1E, CD5L, ETV3, ETV3L, FCER1A, FCRL1, FCRL2, FCRL3, FCRL4, FCRL5, HDGF, IFI16, INSRR, ISG20L2, KIRREL1, LRRC71, METTL25B, MNDA, MRPL24, NTRK1, OR10K1, OR10K2, OR10R2, OR10T2, OR10X1, OR10Z1, OR6K2, OR6K3, OR6K6, OR6N1, OR6N2, OR6Y1, PEAR1, PRCC, PYHIN1, SH2D2A, SPTA1

Column: NIHMS263168-supplement-3.pdf-58-OR10J1
Caption: genes in WM262 cells, whereas there is minimal binding in WM451Lu cells (Fig. 3c, **Supplementary Tables 1**)
Genes (49): ADAMTS4, APCS, ARHGAP30, ATP1A2, ATP1A4, B4GALT3, CASQ1, CD244, CD48, CD84, CFAP45, COPA, CRP, DCAF8, DEDD, DUSP23, F11R, FCER1G, FCRL6, IGSF8, IGSF9, ITLN1, ITLN2, KCNJ10, KCNJ9, KLHDC9, LY9, NCSTN, NDUFS2, NECTIN4, NHLH1, NIT1, OR10J5, PEA15, PEX19, PFDN2, PIGM, PPOX, SLAMF1, SLAMF6, SLAMF7, SLAMF8, SLAMF9, TAGLN2, UFC1, USF1, USP21, VANGL2, VSIG8

Column: NIHMS263168-supplement-3.pdf-59-APOA2
Caption: genes in WM262 cells, whereas there is minimal binding in WM451Lu cells (Fig. 3c, **Supplementary Tables 1**)
Genes (31): ATF6, CCDC190, CFAP126, DDR2, DUSP12, FCGR2A, FCGR2B, FCGR2C, FCGR3A, FCGR3B, FCRLA, FCRLB, HSD17B7, HSPA6, LMX1A, MPZ, NOS1AP, NR1I3, NUF2, OLFML2B, PBX1, PCP4L1, RGS4, RGS5, RXRG, SDHC, SH2D1B, SPATA46, TOMM40L, UAP1, UHMK1

Column: NIHMS263168-supplement-3.pdf-60-LRRC52
Caption: genes in WM262 cells, whereas there is minimal binding in WM451Lu cells (Fig. 3c, **Supplementary Tables 1**)
Genes (52): ADCY10, ALDH9A1, ATP1B1, BLZF1, C1orf105, CCDC181, CD247, CREG1, DCAF6, DNM3, DPT, F5, FAM78B, FIRRM, FMO1, FMO2, FMO3, FMO4, GORAB, GPA33, GPR161, ILDR2, KIFAP3, MAEL, METTL13, METTL18, MGST3, MPC2, MPZL1, MROH9, MYOC, NME7, PIGC, POGK, POU2F1, PRRC2C, PRRX1, RCSD1, SCYL3, SELE, SELL, SELP, SFT2D2, SLC19A2, TADA1, TBX19, TIPRL, TMCO1, UCK2, VAMP4, XCL1, XCL2

Column: NIHMS263168-supplement-3.pdf-61-PIGC
Caption: genes in WM262 cells, whereas there is minimal binding in WM451Lu cells (Fig. 3c, **Supplementary Tables 1**)
Genes (48): ABL2, ACBD6, ANGPTL1, ANKRD45, ASTN1, AXDND1, BRINP2, CACNA1E, CACYBP, CENPL, CEP350, COP1, DARS2, FAM163A, FAM20B, FASLG, GPR52, IER5, KIAA1614, KLHL20, LHX4, MR1, MRPS14, NPHS2, PAPPA2, PRDX6, QSOX1, RABGAP1L, RALGPS2, RASAL2, RC3H1, SEC16B, SERPINC1, SLC9C2, SOAT1, STX6, SUCO, TDRD5, TEX35, TNFSF18, TNFSF4, TNN, TNR, TOR1AIP1, TOR1AIP2, TOR3A, XPR1, ZBTB37

Column: NIHMS263168-supplement-3.pdf-62-ZNF648
Caption: genes in WM262 cells, whereas there is minimal binding in WM451Lu cells (Fig. 3c, **Supplementary Tables 1**)
Genes (49): APOBEC4, ARPC5, B3GALT2, BRINP3, C1orf21, CDC73, CFH, CFHR1, CFHR2, CFHR3, CFHR4, COLGALT2, DHX9, EDEM3, GLRX2, GLUL, HMCN1, IVNS1ABP, KCNT2, LAMC1, LAMC2, NCF2, NIBAN1, NMNAT2, NPL, ODR4, PDC, PLA2G4A, PRG4, PTGS2, RGL1, RGS1, RGS13, RGS16, RGS18, RGS2, RGS21, RGS8, RNASEL, RNF2, RO60, SHCBP1L, SMG7, SWT1, TEDDM1, TPR, TRMT1L, TSEN15, UCHL5

Column: NIHMS263168-supplement-3.pdf-63-CFHR5
Caption: genes in WM262 cells, whereas there is minimal binding in WM451Lu cells (Fig. 3c, **Supplementary Tables 1**)
Genes (44): ARL8A, ASPM, ATP6V1G3, C1orf53, CACNA1S, CAMSAP2, CRB1, CSRP1, DDX59, DENND1B, ELF3, F13B, GPR25, GPR37L1, IGFN1, INAVA, IPO9, KDM5B, KIF14, KIF21B, KLHL12, LAD1, LGR6, LHX9, LMOD1, NAV1, NEK7, NR5A2, PHLDA3, PKP1, PPP1R12B, PTPN7, PTPRC, RABIF, RNPEP, SHISA4, SYT2, TIMM17A, TMEM9, TNNI1, TNNT2, UBE2T, ZBTB41, ZNF281

Column: NIHMS263168-supplement-3.pdf-64-ADIPOR1
Caption: genes in WM262 cells, whereas there is minimal binding in WM451Lu cells (Fig. 3c, **Supplementary Tables 1**)
Genes (51): ADORA1, ATP2B4, AVPR1B, BTG2, CDK18, CHI3L1, CHIT1, CNTN2, CTSE, CYB5R1, DSTYK, ELK4, ETNK2, FMOD, GOLT1A, IKBKE, KISS1, KLHDC8A, LAX1, LEMD1, LRRN2, MDM4, MYBPH, MYOG, NFASC, NUAK2, NUCKS1, OPTC, PIK3C2B, PLEKHA6, PM20D1, PPFIA4, PPP1R15B, PRELP, RAB29, RASSF5, RBBP5, REN, RHEX, RUMY1, SLC26A9, SLC41A1, SLC45A3, SLC60A1, SNRPE, SOX13, SRGAP2, TMCC2, TMEM183A, TMEM81, ZC3H11A

Column: NIHMS263168-supplement-3.pdf-65-RASSF5
Caption: genes in WM262 cells, whereas there is minimal binding in WM451Lu cells (Fig. 3c, **Supplementary Tables 1**)
Genes (32): C1orf116, C1orf74, C4BPA, C4BPB, CAMK1G, CD34, CD46, CD55, CR1, CR1L, CR2, DYRK3, FCAMR, FCMR, G0S2, HSD11B1, IL10, IL19, IL20, IL24, IRF6, LAMB3, LGTN, MAPKAPK2, PFKFB2, PIGR, PLXNA2, RASSF5, SYT14, TRAF3IP3, UTP25, YOD1

Column: NIHMS263168-supplement-3.pdf-66-SERTAD4
Caption: genes in WM262 cells, whereas there is minimal binding in WM451Lu cells (Fig. 3c, **Supplementary Tables 1**)
Genes (47): ANGEL2, ATF3, BATF3, BPNT1, C1orf115, CENPF, DTL, DUSP10, EPRS1, ESRRG, FLVCR1, GARIN4, GPATCH2, HHAT, HHIPL2, HLX, IARS2, INTS7, KCNH1, KCNK2, KCTD3, LPGAT1, LYPLAL1, MARK1, MTARC1, MTARC2, NEK2, NENF, NSL1, PACC1, PPP2R5A, PROX1, PTPN14, RAB3GAP2, RCOR3, RD3, RPS6KC1, RRP15, SLC30A1, SLC30A10, SMYD2, SPATA17, TATDN3, TGFB2, TRAF5, USH2A, VASH2

Column: NIHMS263168-supplement-3.pdf-67-TAF1A
Caption: genes in WM262 cells, whereas there is minimal binding in WM451Lu cells (Fig. 3c, **Supplementary Tables 1**)
Genes (45): ACBD3, AIDA, ARF1, BROX, C1orf35, CAPN2, CCDC185, CDC42BPA, CNIH3, CNIH4, COQ8A, DEGS1, DISP1, DNAH14, ENAH, EPHX1, FBXO28, H3-3A, ITPKB, JMJD4, LBR, LEFTY1, LEFTY2, LIN9, MIA3, MIXL1, MRPL55, NVL, PARP1, PRSS38, PSEN2, PYCR2, SDE2, SNAP47, SRP9, STUM, SUSD4, TAF1A, TLR5, TMEM63A, TP53BP2, WDR26, WNT3A, WNT9A, ZNF678

Column: NIHMS263168-supplement-3.pdf-68-MRPL55
Caption: genes in WM262 cells, whereas there is minimal binding in WM451Lu cells (Fig. 3c, **Supplementary Tables 1**)
Genes (48): ABCB10, ACTA1, AGT, ARID4B, ARV1, C1orf198, CAPN9, CCSAP, COA6, COG2, DISC1, EGLN1, EXOC8, FAM89A, FSAF1, GALNT2, GGPS1, GJC2, GNPAT, GUK1, H2AC25, H2BC26, H3-4, IBA57, IRF2BP2, KCNK1, MAP10, NTPCR, NUP133, OBSCN, PCNX2, PGBD5, RAB4A, RBM34, RHOU, SIPA1L2, SLC35F3, SPRTN, TAF5L, TARBP1, TBCE, TOMM20, TRIM11, TRIM17, TRIM67, TSNAX, TTC13, URB2

Column: NIHMS263168-supplement-3.pdf-69-TBCE
Caption: genes in WM262 cells, whereas there is minimal binding in WM451Lu cells (Fig. 3c, **Supplementary Tables 1**)
Genes (49): ACTN2, ADSS2, AHCTF1, AKT3, B3GALNT2, CATSPERE, CEP170, CHML, CHRM3, CNST, COX20, DESI2, DRC8, EDARADD, ERO1B, EXO1, FH, FMN2, GNG4, GPR137B, GREM2, HEATR1, HNRNPU, KIF26B, KMO, LGALS8, LYST, MAP1LC3C, MTR, NID1, NLRP3, OPN3, PLD5, RGS7, RYR2, SCCPDH, SDCCAG8, SMYD3, SPMIP3, TFB2M, VN1R5, WDR64, ZBTB18, ZNF124, ZNF496, ZNF669, ZNF670, ZNF695, ZP4

Column: NIHMS263168-supplement-3.pdf-70-NLRP3
Caption: genes in WM262 cells, whereas there is minimal binding in WM451Lu cells (Fig. 3c, **Supplementary Tables 1**)
Genes (54): CHL1, CNTN4, CNTN6, CRBN, GCSAML, IL5RA, ITPR1, LRRN1, OR11L1, OR13G1, OR14A16, OR14C36, OR14I1, OR1C1, OR2AK2, OR2B11, OR2C3, OR2G2, OR2G3, OR2G6, OR2L13, OR2L2, OR2L3, OR2L8, OR2M2, OR2M3, OR2M4, OR2M5, OR2M7, OR2T1, OR2T10, OR2T11, OR2T12, OR2T2, OR2T27, OR2T29, OR2T3, OR2T33, OR2T34, OR2T35, OR2T4, OR2T5, OR2T6, OR2T8, OR2W3, OR6F1, PGBD2, SETMAR, SH3BP5L, SUMF1, TRIM58, TRNT1, ZNF672, ZNF692

Column: NIHMS263168-supplement-3.pdf-71-ITPR1
Caption: genes in WM262 cells, whereas there is minimal binding in WM451Lu cells (Fig. 3c, **Supplementary Tables 1**)
Genes (38): ARL8B, ARPC4, ATP2B2, BHLHE40, BRK1, BRPF1, CAMK1, CAV3, CIDEC, CPNE9, CRELD1, EDEM1, EMC3, FANCD2, FANCD2OS, GHRL, GRM7, IL17RC, IL17RE, IRAK2, JAGN1, LHFPL4, LMCD1, MTMR14, OGG1, OXTR, PRRT3, RAD18, RPUSD3, SEC13, SETD5, SRGAP3, SSUH2, TADA3, TATDN2, THUMPD3, TTLL3, VHL

Column: NIHMS263168-supplement-3.pdf-72-ATP2B2
Caption: genes in WM262 cells, whereas there is minimal binding in WM451Lu cells (Fig. 3c, **Supplementary Tables 1**)
Genes (47): ANKRD28, ATG7, BTD, CAND2, CAPN7, CCDC174, CHCHD4, COLQ, DAZL, DPH3, EAF1, FAM194C, FBLN2, FGD5, GALNT15, GRIP2, HACL1, HDAC11, HRH1, IQSEC1, LSM3, METTL6, MKRN2, MRPS25, NR2C2, NUP210, OXNAD1, PLCL2, PPARG, RAF1, RBSN, RFTN1, RPL32, SH3BP5, SLC6A1, SLC6A11, SLC6A6, SYN2, TAMM41, TBC1D5, TIMP4, TMEM40, TMEM43, TSEN2, VGLL4, WNT7A, XPC

Column: NIHMS263168-supplement-3.pdf-73-SATB1
Caption: genes in WM262 cells, whereas there is minimal binding in WM451Lu cells (Fig. 3c, **Supplementary Tables 1**)
Genes (47): ARPP21, AZI2, CCR4, CLASP2, CMC1, CMTM6, CMTM7, CMTM8, CNOT10, CRTAP, DCLK3, DYNC1LI1, EFHB, EOMES, FBXL2, GADL1, GLB1, GPD1L, KAT2B, KCNH8, LRRC3B, NEK10, NGLY1, NKIRAS1, NR1D2, OSBPL10, OXSM, PDCD6IP, RAB5A, RARB, RBMS3, RPL15, SGO1, SLC4A7, STAC, STT3B, SUSD5, TGFBR2, THRB, TOP2B, TRANK1, TRIM71, UBE2E1, UBE2E2, UBP1, ZCWPW2, ZNF385D

Column: NIHMS263168-supplement-3.pdf-74-EPM2AIP1
Caption: genes in WM262 cells, whereas there is minimal binding in WM451Lu cells (Fig. 3c, **Supplementary Tables 1**)
Genes (48): ACAA1, ACVR2B, CCK, CCR8, CSRNP1, CTDSPL, CTNNB1, CX3CR1, DLEC1, EIF1B, ENTPD3, EXOG, GOLGA4, GORASP1, HHATL, ITGA9, KLHL40, LRRFIP2, LYZL4, MLH1, MOBP, MYD88, MYRIP, NKTR, OXSR1, PLCD1, RPL14, RPSA, SCN10A, SCN11A, SCN5A, SEC22C, SLC22A13, SLC22A14, SLC25A38, SS18L2, TRAK1, TTC21A, ULK4, VILL, VIPR1, WDR48, XIRP1, XYLB, ZBTB47, ZNF619, ZNF620, ZNF621

Column: NIHMS263168-supplement-3.pdf-75-CCDC13
Caption: genes in WM262 cells, whereas there is minimal binding in WM451Lu cells (Fig. 3c, **Supplementary Tables 1**)
Genes (43): ABHD5, ALS2CL, ANO10, CCR1, CCR2, CCR3, CCR5, CCR9, CCRL2, CDCP1, CLEC3B, CRIPTO, CXCR6, CYP8B1, EXOSC7, FYCO1, HIGD1A, KIAA1143, KIF15, LARS2, LIMD1, LRRC2, LTF, LZTFL1, POMGNT2, RTP3, SACM1L, SLC6A20, SNRK, TCAIM, TGM4, TMEM158, TMEM42, XCR1, ZDHHC3, ZKSCAN7, ZNF197, ZNF35, ZNF445, ZNF501, ZNF502, ZNF660, ZNF662

Column: NIHMS263168-supplement-3.pdf-76-TMIE
Caption: genes in WM262 cells, whereas there is minimal binding in WM451Lu cells (Fig. 3c, **Supplementary Tables 1**)
Genes (43): ARIH2, ATRIP, CAMP, CCDC12, CCDC51, CDC25A, CELSR3, COL7A1, CSPG5, DALRD3, DHX30, ELP6, FBXW12, IP6K2, KIF9, KLHL18, MAP4, MYL3, NBEAL2, NCKIPSD, NDUFAF3, NME6, P4HTM, PFKFB4, PLXNB1, PRKAR2A, PRSS50, PTH1R, PTPN23, SCAP, SETD2, SHISA5, SLC25A20, SLC26A6, SMARCC1, SPINK8, TMA7, TMEM89, TREX1, UCN2, UQCRC1, WDR6, ZNF589

Column: NIHMS263168-supplement-3.pdf-77-C3orf60
Caption: genes in WM262 cells, whereas there is minimal binding in WM451Lu cells (Fig. 3c, **Supplementary Tables 1**)
Genes (43): AMIGO3, AMT, APEH, BSN, C3orf62, CAMKV, CCDC71, DAG1, GMPPB, GNAI2, GNAT1, GPX1, HYAL1, HYAL2, HYAL3, IFRD2, IHO1, IMPDH2, INKA1, IP6K1, KLHDC8B, LAMB2, LSMEM2, MON1A, MST1, MST1R, NDUFAF3, NICN1, QRICH1, RASSF1, RBM5, RBM6, RHOA, RNF123, SEMA3B, SEMA3F, SLC38A3, TCTA, TRAIP, TUSC2, UBA7, USP19, USP4

Column: NIHMS263168-supplement-3.pdf-78-ZMYND10
Caption: genes in WM262 cells, whereas there is minimal binding in WM451Lu cells (Fig. 3c, **Supplementary Tables 1**)
Genes (47): ABHD14A, ABHD14B, ACY1, ALAS1, BAP1, C3orf18, CACNA2D2, CISH, CYB561D2, DCAF1, DNAH1, DOCK3, DUSP7, GLT8D1, GLYCTK, GNL3, GPR62, GRM2, HEMK1, IQCF1, IQCF2, IQCF3, MANF, MAPKAPK3, NEK4, NISCH, NPRL2, NT5DC2, PARP3, PBRM1, PCBP4, PHF7, POC1A, PPM1M, RAD54L2, RBM15B, RPL29, RRP9, SEMA3G, SPCS1, STAB1, TEX264, TLR9, TMEM115, TNNC1, TWF2, WDR82

Column: NIHMS263168-supplement-3.pdf-79-ITIH1
Caption: genes in WM262 cells, whereas there is minimal binding in WM451Lu cells (Fig. 3c, **Supplementary Tables 1**)
Genes (54): ABHD6, ACOX2, ACTR8, ADAMTS9, APPL1, ARF4, ARHGEF3, ASB14, ATXN7, CACNA1D, CACNA2D3, CADPS, CCDC66, CEP15, CFAP20DC, CHDH, DCP1A, DENND6A, DNAH12, DNASE1L3, ERC2, FAM107A, FAM3D, FEZF2, FHIT, FLNB, HESX1, IL17RB, IL17RD, ITIH3, ITIH4, KCTD6, LRTM1, MAGI1, MUSTN1, PDE12, PDHB, PRICKLE2, PRKCD, PSMD6, PTPRG, PXK, RFT1, RPP14, SELENOK, SFMBT1, SLMAP, SPATA12, STIMATE, SYNPR, TASOR, THOC7, TKT, WNT5A

Column: NIHMS263168-supplement-3.pdf-80-MAGI1
Caption: genes in WM262 cells, whereas there is minimal binding in WM451Lu cells (Fig. 3c, **Supplementary Tables 1**)
Genes (45): ARL13B, ARL6, ARL6IP5, C3orf38, CADM2, CGGBP1, CHMP2B, CNTN3, CRYBG3, DHFR2, EIF4E3, EOGT, EPHA3, EPHA6, FOXP1, FRG2C, FRMD4B, GBE1, GPR27, GXYLT2, HTR1F, KBTBD8, LMOD3, LRIG1, MITF, NSUN3, PDZRN3, POU1F1, PPP4R2, PROK2, PROS1, RIOX2, ROBO1, ROBO2, RYBP, SHQ1, SLC25A26, STX19, SUCLG2, TAFA1, TAFA4, TMF1, UBA3, VGLL3, ZNF654

Column: NIHMS263168-supplement-3.pdf-81-GABRR3
Caption: genes in WM262 cells, whereas there is minimal binding in WM451Lu cells (Fig. 3c, **Supplementary Tables 1**)
Genes (50): ABI3BP, ADGRG7, ALCAM, BBX, CBLB, CCDC54, CD47, CEP97, CIP2A, CLDND1, CMSS1, COL8A1, CPOX, DCBLD2, DZIP3, FILIP1L, GPR15, GUCA1C, HHLA2, IFT57, IMPG2, LNP1, MORC1, MYH15, NFKBIZ, NIT2, NXPE3, OR5AC2, OR5H1, OR5H14, OR5H15, OR5H2, OR5H6, OR5K1, OR5K2, OR5K3, OR5K4, PCNP, RETNLB, RPL24, SENP7, ST3GAL6, TBC1D23, TFG, TMEM45A, TOMM70, TRAT1, TRMT10C, ZBTB11, ZPLD1

Column: NIHMS263168-supplement-3.pdf-82-DPPA2
Caption: genes in WM262 cells, whereas there is minimal binding in WM451Lu cells (Fig. 3c, **Supplementary Tables 1**)
Genes (47): ABHD10, ARHGAP31, ATG3, ATP6V1A, B4GALT4, BOC, BTLA, C3orf52, CCDC191, CCDC80, CD200, CD200R1, CD200R1L, CD80, CD96, CFAP44, DPPA4, DRD3, GAP43, GCSAM, GRAMD1C, GTPBP8, IGSF11, LSAMP, NAA50, NECTIN3, PHLDB2, PLCXD2, POGLUT1, QTRT2, RMP64, SIDT1, SLC35A5, SLC9C1, SPICE1, TAGLN3, TEX55, TIGIT, TIMMDC1, TMEM39A, TMPRSS7, UPK1B, USF3, ZBED2, ZBTB20, ZDHHC23, ZNF80

Column: NIHMS263168-supplement-3.pdf-83-ADPRH
Caption: genes in WM262 cells, whereas there is minimal binding in WM451Lu cells (Fig. 3c, **Supplementary Tables 1**)
Genes (51): ADCY5, ARGFX, CASR, CCDC14, CD86, CFAP91, COX17, CSTA, DTX3L, EAF2, FAM162A, FBXO40, FSTL1, GOLGB1, GPR156, GSK3B, GTF2E1, HACD2, HCLS1, HEG1, HGD, HSPBAP1, ILDR1, IQCB1, ITGB5, KALRN, KPNA1, LRRC58, MIX23, MUC13, MYLK, NDUFB4, NR1I2, PARP14, PARP15, PARP9, PDIA5, PLA1A, POLQ, POPDC2, RABL3, ROPN1, SEC22A, SEMA5B, SLC12A8, SLC15A2, SLC49A4, STXBP5L, UMPS, WDR5B, ZNF148

Column: NIHMS263168-supplement-3.pdf-84-SNX4
Caption: genes in WM262 cells, whereas there is minimal binding in WM451Lu cells (Fig. 3c, **Supplementary Tables 1**)
Genes (45): ABTB1, ACAD9, ALDH1L1, C3orf22, CFAP100, CFAP92, CHCHD6, CHST13, CNBP, COPG1, DNAJB8, EEFSEC, EFCAB12, EFCC1, GATA2, GP9, H1-10, H1-8, HMCES, IFT122, ISY1, KBTBD12, KLF15, MBD4, MCM2, MGLL, OSBPL11, PLXNA1, PLXND1, PODXL2, PRR23E, RAB43, RAB7A, RHO, ROPN1B, RPN1, RUVBL1, SEC61A1, SLC41A3, TMCC1, TPRA1, TRH, TXNRD3, UROC1, ZXDC

Column: NIHMS263168-supplement-3.pdf-85-COL29A1
Caption: genes in WM262 cells, whereas there is minimal binding in WM451Lu cells (Fig. 3c, **Supplementary Tables 1**)
Genes (45): A4GNT, ACAD11, ACP3, AMOTL2, ANAPC13, ARMC8, ASTE1, ATP2C1, BFSP2, CDV3, CEP63, CEP70, CLDN18, COL6A6, CPNE4, DBR1, DNAJC13, DZIP1L, EPHB1, ESYT3, FAIM, IL20RB, KY, MRAS, MRPL3, MSL2, NCK1, NEK11, NME9, NPHP3, NUDT16, PCCB, PIK3R4, PPP2R3A, RAB6B, RYK, SLC35G2, SLCO2A1, SOX14, SRPRB, STAG1, TF, TMEM108, TOPBP1, UBA5

Column: NIHMS263168-supplement-3.pdf-86-FAIM
Caption: genes in WM262 cells, whereas there is minimal binding in WM451Lu cells (Fig. 3c, **Supplementary Tables 1**)
Genes (50): AGTR1, ATP1B3, ATR, CHST2, CLSTN2, COMMD2, COPB2, CP, CPA3, CPB1, DIPK2A, FAIM, FOXL2, GK5, GRK7, GYG1, HLTF, HPS3, MRPS22, NMNAT3, PAQR9, PCOLCE2, PIK3CB, PLOD2, PLS1, PLSCR1, PLSCR2, PLSCR4, PLSCR5, PXYLP1, RASA2, RBP1, RBP2, RNF13, RNF7, SLC25A36, SLC9A9, SPSB4, TFDP2, TM4SF1, TM4SF18, TM4SF4, TRIM42, TRPC1, U2SURP, WWTR1, XRN1, ZBTB38, ZIC1, ZIC4

Column: NIHMS263168-supplement-3.pdf-87-PFN2
Caption: genes in WM262 cells, whereas there is minimal binding in WM451Lu cells (Fig. 3c, **Supplementary Tables 1**)
Genes (43): AADAC, AADACL2, ARHGEF26, CCNL1, CLRN1, DHX36, EIF2A, ERICH6, GFM1, GMPS, GPR149, GPR171, GPR87, IGSF10, KCNAB1, LEKR1, LXN, MBNL1, MED12L, MFSD1, MISO1, MLF1, MME, P2RY1, P2RY12, P2RY13, P2RY14, PFN2, PLCH1, PTX3, RAP2B, RARRES1, RSRC1, SELENOT, SERP1, SHOX2, SIAH2, SLC33A1, SSR3, SUCNR1, TIPARP, TSC22D2, VEPH1

Column: NIHMS263168-supplement-3.pdf-88-IQCJ
Caption: genes in WM262 cells, whereas there is minimal binding in WM451Lu cells (Fig. 3c, **Supplementary Tables 1**)
Genes (50): ACTRT3, ARL14, B3GALNT1, BCHE, CLDN11, ECT2, EIF5A2, FNDC3B, GHSR, GOLIM4, GPR160, IFT80, IL12A, IQCJ, KCNMB2, KPNA4, LRRC31, LRRC34, MECOM, MYNN, NAALADL2, NCEH1, NLGN1, NMD3, OTOL1, PDCD10, PHC3, PLD1, PPM1L, PRKCI, RPL22L1, SAMD7, SCHIP1, SEC62, SERPINI1, SERPINI2, SI, SKIL, SLC2A2, SLC7A14, SLITRK3, SMC4, SPATA16, SPTSSB, TBL1XR1, TNFSF10, TNIK, TRIM59, WDR49, ZBBX

Column: NIHMS263168-supplement-3.pdf-89-ZMAT3
Caption: genes in WM262 cells, whereas there is minimal binding in WM451Lu cells (Fig. 3c, **Supplementary Tables 1**)
Genes (44): ABCC5, ABCF3, ACTL6A, ALG3, AP2M1, ATP11B, B3GNT5, CAMK2N2, CCDC39, CLCN2, DCUN1D1, DNAJC19, DVL3, ECE2, EIF2B5, EIF4G1, FAM131A, FXR1, GNB4, HTR3C, HTR3D, HTR3E, KCNMB3, KLHL24, KLHL6, LAMP3, MAP6D1, MCCC1, MCF2L2, MFN1, MRPL47, NDUFB5, PARL, PEX5L, PIK3CA, POLR2H, PSMD2, SOX2, THPO, TTC14, USP13, YEATS2, ZMAT3, ZNF639

Column: NIHMS263168-supplement-3.pdf-90-CHRD
Caption: genes in WM262 cells, whereas there is minimal binding in WM451Lu cells (Fig. 3c, **Supplementary Tables 1**)
Genes (43): ADIPOQ, AHSG, BCL6, CCDC50, CLDN1, CLDN16, CRYGS, DGKG, DNAJB11, EHHADH, EIF4A2, EPHB3, ETV5, FETUB, FGF12, HRG, IGF2BP2, IL1RAP, KNG1, LIPH, LPP, MAGEF1, MAP3K13, MASP1, MB21D2, OSTN, P3H2, RFC4, RPL39L, RTP1, RTP2, RTP4, SENP2, SST, ST6GAL1, TBCCD1, TMEM207, TMEM41A, TP63, TPRG1, TRA2B, UTS2B, VPS8

Column: NIHMS263168-supplement-3.pdf-91-HRASLS
Caption: genes in WM262 cells, whereas there is minimal binding in WM451Lu cells (Fig. 3c, **Supplementary Tables 1**)
Genes (46): ACAP2, APOD, ATP13A3, ATP13A4, ATP13A5, BDH1, CEP19, CPN2, DLG1, DRC9, DYNLT2B, FAM110C, FAM43A, FBXO45, FYTTD1, GP5, HES1, LMLN, LRCH3, LRRC15, LSG1, MELTF, MUC20, MUC4, NCBP2, NRROS, OPA1, PAK2, PCYT1A, PIGX, PIGZ, PPP1R2, RNF168, RPL35A, RUBCN, SENP5, SLC51A, SMCO1, TFRC, TM4SF19, TMEM44, TNK2, UBXN7, WDR53, XXYLT1, ZDHHC19

Column: NIHMS263168-supplement-3.pdf-92-SH3YL1
Caption: genes in WM262 cells, whereas there is minimal binding in WM451Lu cells (Fig. 3c, **Supplementary Tables 1**)
Genes (49): ACP1, ADAM17, ADI1, ALKAL2, ALLC, ASAP2, ATP6V1C2, CIMIP5, CMPK2, COLEC11, CPSF3, CYS1, DDX1, E2F6, EIPR1, GREB1, GRHL1, HPCAL1, IAH1, ID2, ITGB1BP1, KCNF1, KIDINS220, KLF11, LPIN1, LRATD1, MBOAT2, MYCN, MYT1L, NOL10, NTSR2, ODC1, PDIA6, PXDN, RNASEH1, RNF144A, ROCK2, RPS7, RRM2, RSAD2, SLC66A3, SNTG2, SOX11, TAF1B, TMEM18, TPO, TRAPPC12, TRIB2, YWHAQ

Column: NIHMS263168-supplement-3.pdf-93-FAM49A
Caption: genes in WM262 cells, whereas there is minimal binding in WM451Lu cells (Fig. 3c, **Supplementary Tables 1**)
Genes (44): ADCY3, ADGRF3, APOB, ASXL2, ATAD2B, CENPO, DNAJC27, DNMT3A, DRC1, DTNB, FKBP1B, GDF7, GEN1, HADHA, HADHB, HS1BP3, ITSN2, KCNS3, KIF3C, LAPTM4A, LDAH, MATN3, MSGN1, NCOA1, NT5C1B, OSR1, OTOF, PFN4, POMC, PUM2, RAB10, RAD51AP2, RDH14, RHOB, SDC1, SELENOI, SF3B6, SMC6, TP53I3, TTC32, UBXN2A, VSNL1, WDCP, WDR35

Column: NIHMS263168-supplement-3.pdf-94-OTOF
Caption: genes in WM262 cells, whereas there is minimal binding in WM451Lu cells (Fig. 3c, **Supplementary Tables 1**)
Genes (45): ABHD1, AGBL5, ATRAID, BABAM2, CAD, CCDC121, CENPA, CGREF1, CIB4, DNAJC5G, DPYSL5, EIF2B4, EMILIN1, FNDC4, FOSL2, GCKR, GPN1, GTF3C2, IFT172, KCNK3, KHK, KRTCAP3, MAPRE3, MPV17, MRPL33, NRBP1, OTOF, PLB1, PPM1G, PPP1CB, PREB, PRR30, RBKS, SLC30A3, SLC35F6, SLC4A1AP, SLC5A6, SNX17, SPATA31H1, SUPT7L, TCF23, TRIM54, UCN, ZNF512, ZNF513

Column: NIHMS263168-supplement-3.pdf-95-SPDYA
Caption: genes in WM262 cells, whereas there is minimal binding in WM451Lu cells (Fig. 3c, **Supplementary Tables 1**)
Genes (52): ALK, ATL2, BIRC6, CAPN13, CDC42EP3, CDKL4, CEBPZ, CLIP4, COX7A2L, CRIM1, CYP1B1, DHX57, DPY30, EHD3, EIF2AK2, EML4, FEZ2, GALM, GALNT14, GEMIN6, GPATCH11, HEATR5B, HNRNPLL, LBH, LCLAT1, LTBP1, MAP4K3, MEMO1, NDUFAF7, NLRC4, PRKD3, QPCT, RASGRP3, RMDN2, SLC30A6, SLC8A1, SOS1, SPAST, SPDYA, SRD5A2, SRSF7, STRN, SULT6B1, THUMPD2, TMEM178A, TSLIG3A, TTC27, VIT, WDR43, XDH, YIPF4, YPEL5

Column: NIHMS263168-supplement-3.pdf-96-KCNG3
Caption: genes in WM262 cells, whereas there is minimal binding in WM451Lu cells (Fig. 3c, **Supplementary Tables 1**)
Genes (45): ABCG5, ABCG8, ASB3, ATP6V1E2, CALM2, CAMKMT, CHAC2, CRIPT, DYNC2LI1, EPAS1, EPCAM, ERLEC1, FBXO11, FOXN2, FSHR, GTF2A1L, HAAO, KCNG3, KCNK12, LHCGR, LRPPRC, MCFD2, MSH2, MSH6, MTA3, NRXN1, OXER1, PIGF, PLEKHH2, PPM1B, PPP1R21, PREPL, PRKCE, RHOQ, SIX2, SIX3, SLC3A1, SOCS5, SRBD1, STON1, STON1-GTF2A1L, STPG4, THADA, TTC7A, ZFP36L2

Column: NIHMS263168-supplement-3.pdf-97-GPR75
Caption: genes in WM262 cells, whereas there is minimal binding in WM451Lu cells (Fig. 3c, **Supplementary Tables 1**)
Genes (42): ACTR2, ACYP2, AFTPH, B3GNT2, BCL11A, CCDC85A, CCDC88A, CCT4, CEP68, CFAP36, CLHC1, COMMD1, EFEMP1, EHBP1, FANCL, LGALSL, MDH1, MTIF2, OTX1, PAPOLG, PELI1, PEX13, PNPT1, PPP4R3B, PSME4, PUS10, RAB1A, REL, RPS27A, RTN4, SANBR, SERTAD2, SLC1A4, SPRED2, SPTBN1, TMEM17, TSPYL6, UGP2, USP34, VPS54, VRK2, XPO1

Column: NIHMS263168-supplement-3.pdf-98-MEIS1
Caption: genes in WM262 cells, whereas there is minimal binding in WM451Lu cells (Fig. 3c, **Supplementary Tables 1**)
Genes (48): AAK1, ADD2, ANKRD53, ANTXR1, ANXA4, APLF, ARHGAP25, ASPRV1, ATP6V1B1, BMP10, C1D, C2orf42, CD207, CLEC4F, CNRIP1, CYP26B1, DNAAF10, DYSF, EMX1, ETAA1, EXOC6B, FBXO48, FIGLA, GFPT1, GKN1, GKN2, GMCL1, MCEE, MPHOSPH10, MXD1, NAGK, NFU1, PAIP2B, PCBP1, PCYOX1, PLEK, PNO1, PPP3R1, PROKR1, SNRNP27, SNRPG, SPR, TEX261, TGFA, TIA1, TIMCC, VAX2, ZNF638

Column: NIHMS263168-supplement-3.pdf-99-SFXN5
Caption: genes in WM262 cells, whereas there is minimal binding in WM451Lu cells (Fig. 3c, **Supplementary Tables 1**)
Genes (48): ACTG2, ALMS1, AUP1, BOLA3, CCDC142, CCT7, DCTN1, DGUOK, DOK1, DQX1, DUSP11, EGR4, EVA1A, FBXO41, GCFC2, HK2, HTRA2, INO80B, LBX2, LOXL3, LRRTM4, M1AP, MOB1A, MOGS, MRPL19, MRPL53, MTHFD2, NAT8, PCGF1, POLE4, PRADC1, RAB11FIP5, REG1A, REG1B, REG3A, REG3G, RTKN, SEMA4F, SLC4A5, SMYD5, STAMBP, TACR1, TET3, TLX2, TPRKB, TTC31, WBP1, WDR54

Column: NIHMS263168-supplement-3.pdf-100-REG3A
Caption: genes in WM262 cells, whereas there is minimal binding in WM451Lu cells (Fig. 3c, **Supplementary Tables 1**)
Genes (44): ATOH8, CAPG, CD8A, CD8B, CTNNA2, DNAH6, EIF2AK3, ELMOD3, FABP1, GGCX, GNLY, IMMT, KCMF1, KDM3A, KRCC1, LRRTM1, MAT2A, MRPL35, PLGLB1, PLGLB2, POLR1A, PTCD3, REEP1, RETSAT, RGPD1, RGPD2, RMND5A, RNF103, RNF181, RPIA, SFTPB, SH2D6, SMYD1, SPMIP9, ST3GAL5, SUCLG1, TCF7L1, TGOLN2, THNSL2, TMEM150A, TMSB10, USP39, VAMP5, VAMP8

Column: NIHMS263168-supplement-3.pdf-101-TEKT4
Caption: genes in WM262 cells, whereas there is minimal binding in WM451Lu cells (Fig. 3c, **Supplementary Tables 1**)
Genes (44): ACTR1B, ADRA2B, ANKRD23, ANKRD36, ANKRD36B, ANKRD39, ARID5A, ASTL, C2orf15, CIAO1, CNGA3, CNNM3, CNNM4, COA5, COX5B, CRACDL, DUSP2, FAHD2A, FAHD2B, FER1L5, INPP4A, ITPRIPL1, KANSL3, KCNIP3, LIPT1, LMAN2L, MAL, MGAT4A, MRPS5, NCAPH, NEURL3, PROM2, SEMA4C, SNRNP200, STARD7, TMEM127, TMEM131, TRIM43, TSGA10, UNC50, VWA3B, ZAP70, ZNF2, ZNF514

Column: NIHMS263168-supplement-3.pdf-102-LIPT1
Caption: genes in WM262 cells, whereas there is minimal binding in WM451Lu cells (Fig. 3c, **Supplementary Tables 1**)
Genes (47): AFF3, CCDC138, CHST10, CNOT11, CREG2, ECRG4, EIF5B, FHL2, GCC2, GPR45, IL18R1, IL18RAP, IL1R1, IL1R2, IL33R, IL36R, LIMS1, LONRF2, LYG1, LYG2, MAP4K4, MITD1, MRPL30, MRPS9, NCK2, NMS, NPAS2, PDCL3, POU3F3, RANBP2, REV1, RNF149, RPL31, SLC5A7, SLC67A2, SLC9A2, SLC9A4, ST6GAL2, SULT1C2, SULT1C3, SULT1C4, TBC1D8, TGFBRAP1, TMEM182, TSLIG2, TXNDC9, UXS1

Column: NIHMS263168-supplement-3.pdf-103-EDAR
Caption: genes in WM262 cells, whereas there is minimal binding in WM451Lu cells (Fig. 3c, **Supplementary Tables 1**)
Genes (36): ACOXL, ANAPC1, BCL2L11, BUB1, CHCHD5, CKAP2L, FBLN7, FOXD4L1, IL1A, IL1B, IL1RN, IL36A, IL36B, IL36G, IL36RN, IL37, IL38, LIMS3, MALL, MERTK, NPHP1, PAX8, POLR1B, PSD4, RABL2A, RGPD5, RGPD6, SEPTIN10, SH3RF3, SLC20A1, SOWAHC, TMEM87B, TTL, ZC3H6, ZC3H8, ZNG1B

Column: NIHMS263168-supplement-3.pdf-104-SLC35F5
Caption: genes in WM262 cells, whereas there is minimal binding in WM451Lu cells (Fig. 3c, **Supplementary Tables 1**)
Genes (43): ACTR3, AMMECR1L, BIN1, C1QL2, CCDC93, CFAP221, CLASP1, CNTNAP5, CYP27C1, DBI, DDX18, DPP10, EN1, EPB41L5, ERCC3, GLI2, GPR17, GYPC, HS6ST1, INHBB, INSIG2, IWS1, LIMS2, MAP3K2, MARCO, MYO7B, NIFK, POLR2D, POTEF, PROC, PTPN4, RAB6C, RALB, SAP130, SCTR, SFT2D3, STEAP3, TFCP2L1, TMEM177, TMEM37, TSN, UGGT1, WDR33

Column: NIHMS263168-supplement-3.pdf-105-CCDC74B
Caption: genes in WM262 cells, whereas there is minimal binding in WM451Lu cells (Fig. 3c, **Supplementary Tables 1**)
Genes (43): ACMSD, ACVR2A, AMER3, ARHGAP15, ARHGEF4, CCDC74A, CCNT2, CFC1, CFC1B, CXCR4, DARS1, GPR148, GPR39, HNMT, IMP4, KYNU, LCT, LRP1B, LYPD1, MAP3K19, MCM6, MGAT5, MZT2A, MZT2B, NCKAP5, NXPH2, ORC4, PLEKHB2, POTEE, PTPN18, QTMAN, R3HDM1, RAB3GAP1, SMPD4, SPOPL, THSD7B, TMEM163, TUBA3D, TUBA3E, UBXN4, VMA22, ZEB2, ZRANB3

Column: NIHMS263168-supplement-3.pdf-106-ORC4L
Caption: genes in WM262 cells, whereas there is minimal binding in WM451Lu cells (Fig. 3c, **Supplementary Tables 1**)
Genes (45): ACVR1, ACVR1C, ARL5A, ARL6IP6, BAZ2B, CACNB4, CCDC148, CD302, CYTIP, DAPL1, EPC2, ERMN, FMNL2, GALNT13, GALNT5, GPD2, ITGB6, KCNJ3, KIF5C, LY75, LYPD6, MARCHF7, MBD5, MMADHC, NEB, NMI, NR4A2, ORC4, PKP4, PLA2R1, PRPF40A, PSMD14, RBM43, RBMS1, RIF1, RND3, RPRM, SLC4A10, STAM2, TANC1, TANK, TBR1, TNFAIP6, UPP2, WDSUB1

Column: NIHMS263168-supplement-3.pdf-107-DPP4
Caption: genes in WM262 cells, whereas there is minimal binding in WM451Lu cells (Fig. 3c, **Supplementary Tables 1**)
Genes (50): ABCB11, B3GALT1, BBS5, CERS6, COBLL1, CSRNP3, CYBRD1, DCAF17, DHRS9, DLX1, DLX2, DYNC1I2, FAP, FASTKD1, FIGN, G6PC2, GAD1, GALNT3, GCA, GCG, GORASP2, GRB14, HAT1, IFIH1, KCNH7, KLHL23, KLHL41, LRP2, METAP1D, METTL5, METTL8, MYO3B, NOSTRIN, PHOSPHO2, PPIG, SCN1A, SCN2A, SCN3A, SCN7A, SCN9A, SLC25A12, SLC38A11, SP5, SPC25, SSB, STK39, TLK1, TTC21B, UBR3, XIRP2

Column: NIHMS263168-supplement-3.pdf-108-ITGA6
Caption: genes in WM262 cells, whereas there is minimal binding in WM451Lu cells (Fig. 3c, **Supplementary Tables 1**)
Genes (41): AGPS, ATF2, ATP5MC3, CCDC141, CDCA7, CHN1, CHRNA1, EVX2, FKBP7, GPR155, HNRNPA3, HOXD1, HOXD10, HOXD11, HOXD12, HOXD13, HOXD3, HOXD4, HOXD8, HOXD9, IFT70A, ITGA6, LNPK, MAP3K20, MTX2, NFE2L2, OLA1, OSBPL6, PDE11A, PDK1, PJVK, PLEKHA3, PRKRA, RAPGEF4, RBM45, SCRN3, SESTD1, SP3, TTN, WIPF1, ZNF385B

Column: NIHMS263168-supplement-3.pdf-109-KIAA1604
Caption: genes in WM262 cells, whereas there is minimal binding in WM451Lu cells (Fig. 3c, **Supplementary Tables 1**)
Genes (47): ANKAR, ASNSD1, C2orf66, CALCRL, CAVIN2, CCDC150, CERKL, COL3A1, COL5A2, DNAH7, DNAJC10, DUSP19, FAM171B, FRZB, GLS, GTF3C3, GULP1, HECW2, HIBCH, INPP1, ITGA4, ITGAV, ITPRID2, MSTN, MYO1B, NAB1, NABP1, NCKAP1, NEUROD1, NUP35, ORMDL1, OSGEPL1, PDE1A, PMS1, PPP1R1C, SLC39A10, SLC40A1, STAT1, STAT4, STK17B, TFPI, TMEFF2, UBE2E3, WDR75, ZC3H15, ZNF804A, ZSWIM2

Column: NIHMS263168-supplement-3.pdf-110-PGAP1
Caption: genes in WM262 cells, whereas there is minimal binding in WM451Lu cells (Fig. 3c, **Supplementary Tables 1**)
Genes (38): ALS2, ANKRD44, AOX1, BMPR2, BOLL, BZW1, CASP10, CASP8, CATSPERT, CDK15, CFLAR, CLK1, COQ10B, FAM117B, FLACC1, FZD7, HSPD1, HSPE1, HYCC2, KCTD18, MARS2, MOB4, MPP4, NDUFB3, NIF3L1, NOP58, ORC2, PLCL1, PPIL3, RFTN2, SATB2, SF3B1, SGO2, STRADB, SUMO1, TMEM237, TRAK2, TYW5

Column: NIHMS263168-supplement-3.pdf-111-ICA1L
Caption: genes in WM262 cells, whereas there is minimal binding in WM451Lu cells (Fig. 3c, **Supplementary Tables 1**)
Genes (40): ABI2, ACADL, ADAM23, CARF, CCNYL1, CD28, CMKLR2, CPO, CREB1, CRYGA, CRYGB, CRYGC, CRYGD, CTLA4, CYP20A1, DYTN, EEF1B2, FASTKD2, FZD5, ICA1L, ICOS, IDH1, KANSL1L, KLF7, MAP2, MDH1B, METTL21A, MYL1, NBEAL1, NDUFS1, NRP2, PARD3B, PIKFYVE, PLEKHM3, PTH2R, RAPH1, RPE, UNC80, WDR12, ZDBF2

Column: NIHMS263168-supplement-3.pdf-112-MYL1
Caption: genes in WM262 cells, whereas there is minimal binding in WM451Lu cells (Fig. 3c, **Supplementary Tables 1**)
Genes (41): AAMP, ABCA12, ARPC2, ATIC, BARD1, BCS1L, CATIP, CNOT9, CPS1, CTDSP1, CXCR2, CYP27A1, ERBB4, FN1, GPBAR1, IGFBP2, IGFBP5, IKZF2, LANCL1, MARCHF4, MREG, PECR, PLCD4, PNKD, PRKAG3, RNF25, RPL37A, RUFY4, SLC11A1, SMARCAL1, SPAG16, STK36, TMBIM1, TMEM169, TNP1, TNS1, TTLL4, USP37, VIL1, XRCC5, ZNF142

Column: NIHMS263168-supplement-3.pdf-113-WNT6
Caption: genes in WM262 cells, whereas there is minimal binding in WM451Lu cells (Fig. 3c, **Supplementary Tables 1**)
Genes (45): ABCB6, ACSL3, ANKZF1, AP1S3, ASIC4, ATG9A, CDK5R2, CFAP65, CHPF, CNPPD1, CRYBA2, CUL3, DES, DNAJB2, DNPEP, DOCK10, EPHA4, FAM124B, FARSB, FEV, GLB1L, GMPPA, IHH, INHA, KCNE4, MOGAT1, MRPL44, NHEJ1, OBSL1, PAX3, PTPRN, RETREG2, SCG2, SERPINE2, SGPP2, SLC23A3, SLC4A3, SPEG, STK11IP, STK16, TMEM198, TUBA4A, WDFY1, WNT10A, ZFAND2B
